Paper: PMC9036134 (part 15 of 32)
Gene lists read by software from the paper's tables and supplementary files (Rummagene). Names were converted to human gene symbols, whatever the organism studied; row order is not kept.

Column: mmc6.xlsx-TableS5-Unnamed_239
Caption: with increased granularity. We performed MEGENA on the transcriptomic data corresponding to each sex (**Tables S5**)  Table S5. Female ferrets: MEGENA network module composition, related to Figure 4
Genes (52): ABTB2, ACER3, ACSL5, AIF1, ANXA7, ARMCX2, ATP6V0B, ATP6V1A, ATP6V1C1, ATP6V1H, CCDC125, CD24, CLEC4D, CLEC4E, COA1, COP1, DNAJA3, ERO1A, GBE1, GNG12, GNPTAB, GPHN, HGF, IL17RD, IL1R2, LARS2, LYZ, MAK, MOSPD2, NMB, OBSL1, PAPSS1, PGAM5, PLEKHB2, PTPN12, RBM14, RNF144B, RTL5, RTN4RL1, SIRT4, SLC16A7, SLCO4C1, SNX7, SPATA6, SUCLG1, SUCLG2, THAP7, ZFAND5, ZNF496, ZNF662, ZPR1, ZSCAN26

Column: mmc6.xlsx-TableS5-Unnamed_240
Caption: with increased granularity. We performed MEGENA on the transcriptomic data corresponding to each sex (**Tables S5**)  Table S5. Female ferrets: MEGENA network module composition, related to Figure 4
Genes (17): ABCB4, CDC42BPB, CLDN11, DNTT, ECT2L, FRMD4B, GPNMB, GXYLT2, LHFPL2, P4HA1, PRCP, RGL1, SAP130, SLC22A23, SLC25A45, SPIRE1, SRC

Column: mmc6.xlsx-TableS5-Unnamed_241
Caption: with increased granularity. We performed MEGENA on the transcriptomic data corresponding to each sex (**Tables S5**)  Table S5. Female ferrets: MEGENA network module composition, related to Figure 4
Genes (59): ABCC3, APLP2, APP, ARHGEF10L, CAMSAP2, CD93, CHN2, CMBL, CPED1, CTSZ, CXCL13, CYFIP1, ERG28, ERMP1, FKBP5, GAA, GALNS, GBA1, GLB1, HORMAD1, HSPBAP1, ITGA9, KDELR1, LRPAP1, LRRC8C, MAPK11, MERTK, MGAT4B, MID2, MYL5, NAAA, NPL, NRP2, OGFOD3, PACS2, PARP3, PATZ1, PLA2G15, PLBD2, PLD3, PNPLA6, PPIC, PTGES2, RRP1B, SCPEP1, SHTN1, SLC29A3, SLC38A10, SLC38A12, SLC49A3, STEAP3, SUMF1, SURF4, TMEM106C, TRIM47, TSPAN12, TUBB6, TXNRD1, ZFP69B

Column: mmc6.xlsx-TableS5-Unnamed_242
Caption: with increased granularity. We performed MEGENA on the transcriptomic data corresponding to each sex (**Tables S5**)  Table S5. Female ferrets: MEGENA network module composition, related to Figure 4
Genes (25): ABHD3, ADAP2, ADGRF5, CANX, CFHR5, CFP, CIAO2A, DPY19L1, EPS8, FCGRT, IL17RE, LIPA, LPL, LRIG3, LRP3, MFSD1, MPC1, MYOM1, NCEH1, NPC2, NXT2, SHQ1, SLC33A1, SLC4A11, SNX1

Column: mmc6.xlsx-TableS5-Unnamed_243
Caption: with increased granularity. We performed MEGENA on the transcriptomic data corresponding to each sex (**Tables S5**)  Table S5. Female ferrets: MEGENA network module composition, related to Figure 4
Genes (17): ABCA8, APH1A, C1orf74, CMKLR1, COBLL1, EML5, EXTL2, IL11RA, LRMDA, MTHFD1, PPRC1, RBKS, S100P, SLC36A1, TMEM205, TNFSF13, VPS35L

Column: mmc6.xlsx-TableS5-Unnamed_244
Caption: with increased granularity. We performed MEGENA on the transcriptomic data corresponding to each sex (**Tables S5**)  Table S5. Female ferrets: MEGENA network module composition, related to Figure 4
Genes (15): ACBD4, GALNT7, GLS, HACL2, LZIC, PGAP6, PPM1M, SINHCAF, SLC39A7, SMIM14, SMU1, UGDH, USP53, ZBTB11, ZNF287

Column: mmc6.xlsx-TableS5-Unnamed_245
Caption: with increased granularity. We performed MEGENA on the transcriptomic data corresponding to each sex (**Tables S5**)  Table S5. Female ferrets: MEGENA network module composition, related to Figure 4
Genes (16): CHST12, DNASE2, EML6, HNMT, HSD17B11, IDH1, IFT46, KIF13A, MEDAG, MYC, OSBPL1A, PCDHAC2, RAB7B, S1PR2, SERPINB8, TGFBI

Column: mmc6.xlsx-TableS5-Unnamed_246
Caption: with increased granularity. We performed MEGENA on the transcriptomic data corresponding to each sex (**Tables S5**)  Table S5. Female ferrets: MEGENA network module composition, related to Figure 4
Genes (14): CPM, DAPK1, FAH, FGF10, ICMT, IL1R1, LRP1, LRP2, OSBPL3, PLXNA1, RXYLT1, SEMA6B, SLC46A2, SLC7A7

Column: mmc6.xlsx-TableS5-Unnamed_247
Caption: with increased granularity. We performed MEGENA on the transcriptomic data corresponding to each sex (**Tables S5**)  Table S5. Female ferrets: MEGENA network module composition, related to Figure 4
Genes (30): ARHGAP6, C4BPA, CD163, CFAP100, CLEC4G, COLEC12, CUBN, CYP2U1, DAB2, EFEMP1, LIMA1, LYVE1, MAMDC2, MARCO, MLXIPL, MRC1, PCDH19, PDGFC, PLTP, PMP22, SELENOP, SERAC1, SLC13A3, SOCS6, STAB1, STXBP1, TAF11, TIMD4, TNS1, VSIG4

Column: mmc6.xlsx-TableS5-Unnamed_248
Caption: with increased granularity. We performed MEGENA on the transcriptomic data corresponding to each sex (**Tables S5**)  Table S5. Female ferrets: MEGENA network module composition, related to Figure 4
Genes (20): ABLIM3, APOE, C1R, C1S, C7, CCDC80, CDH11, COL1A1, COL1A2, COL3A1, COL5A2, COL6A1, COL6A2, DCN, ECM2, NCAM1, PKHD1L1, PROCR, SPARC, SPARCL1

Column: mmc6.xlsx-TableS5-Unnamed_249
Caption: with increased granularity. We performed MEGENA on the transcriptomic data corresponding to each sex (**Tables S5**)  Table S5. Female ferrets: MEGENA network module composition, related to Figure 4
Genes (57): ACO1, ACO2, ACTR1A, ATP23, CACNB2, CCDC82, CEP19, CLK1, CLK4, COX10, DAG1, DIPK2A, DNTTIP2, DOC2B, DPP3, E2F4, EXT2, FBXO45, FZD6, GATAD1, GGPS1, GORAB, HPS1, ING3, ITGAL, JRKL, KBTBD8, KCTD20, KPNA5, KRR1, LIG4, MEX3C, NELFCD, NFYB, OGDH, PAPOLG, PRR19, RAB33B, RBM34, RPP40, RSRP1, SIPA1L3, SNRNP48, SPRYD7, TAB1, TBC1D9B, TIGD4, TIPARP, TMA16, TMEM120A, TRMT61B, TYW5, UPF3B, WDR81, ZFP36L2, ZNF24, ZNF260

Column: mmc6.xlsx-TableS5-Unnamed_250
Caption: with increased granularity. We performed MEGENA on the transcriptomic data corresponding to each sex (**Tables S5**)  Table S5. Female ferrets: MEGENA network module composition, related to Figure 4
Genes (11): LIPT1, MSANTD2, NOC3L, PPP1R8, PTCD2, RPL26L1, SLC25A17, SMYD3, SRRD, ZNF285, ZNF420

Column: mmc6.xlsx-TableS5-Unnamed_251
Caption: with increased granularity. We performed MEGENA on the transcriptomic data corresponding to each sex (**Tables S5**)  Table S5. Female ferrets: MEGENA network module composition, related to Figure 4
Genes (9): ABCA3, LLGL1, MRC2, NHLRC1, PAOX, PIF1, TBCCD1, TSLIG1, ZNF821

Column: mmc6.xlsx-TableS5-Unnamed_252
Caption: with increased granularity. We performed MEGENA on the transcriptomic data corresponding to each sex (**Tables S5**)  Table S5. Female ferrets: MEGENA network module composition, related to Figure 4
Genes (13): ACHE, COPB2, OXA1L, PIP4K2A, PLPP5, PPP2R1B, PRDX3, PSMD11, RPN2, SEC61A1, VANGL1, ZBTB24, ZNF165

Column: mmc6.xlsx-TableS5-Unnamed_253
Caption: with increased granularity. We performed MEGENA on the transcriptomic data corresponding to each sex (**Tables S5**)  Table S5. Female ferrets: MEGENA network module composition, related to Figure 4
Genes (18): ABHD14B, ADCY1, BACE2, CAPN2, CARMIL1, CFAP96, CMTM3, CTNNA1, DHRS7B, GTF2H3, MAP7D1, NLRX1, RSBN1, SND1, SNX17, TEX264, TIGD6, ZSCAN2

Column: mmc6.xlsx-TableS5-Unnamed_254
Caption: with increased granularity. We performed MEGENA on the transcriptomic data corresponding to each sex (**Tables S5**)  Table S5. Female ferrets: MEGENA network module composition, related to Figure 4
Genes (25): AGBL3, BAIAP2L1, BMP1, C5AR2, CFAP53, CNTN4, DTWD2, DUSP22, ERN2, FABP2, FSD2, LRCH1, LRRC8E, NARS2, NEK10, PREB, PRSS53, RBM41, RNF8, SLC35D4, SLC60A2, SLC9A5, SRL, TMTC2, UAP1L1

Column: mmc6.xlsx-TableS5-Unnamed_255
Caption: with increased granularity. We performed MEGENA on the transcriptomic data corresponding to each sex (**Tables S5**)  Table S5. Female ferrets: MEGENA network module composition, related to Figure 4
Genes (17): AFMID, CNGB1, DCAF10, ELFN2, EPHB4, EXOSC5, FBXO42, FOXP2, GIPC1, MAP2K5, MVK, PDZD11, PLCD4, RASIP1, SLC13A4, SLC24A1, SLC2A10

Column: mmc6.xlsx-TableS5-Unnamed_256
Caption: with increased granularity. We performed MEGENA on the transcriptomic data corresponding to each sex (**Tables S5**)  Table S5. Female ferrets: MEGENA network module composition, related to Figure 4
Genes (44): ADAT3, ADGRB1, ALKBH5, CD160, CNKSR1, DCP1B, DOHH, DYNC1LI2, EGLN1, EID1, EXOSC3, FOSL1, GRIN3B, HNRNPA2B1, IMP3, IRF2BP1, MBLAC1, METTL27, MMD, MPLKIP, MRFAP1L1, MTX1, NDUFAF3, NOL4L, PABIR1, PMVK, PPP1R35, PSCA, PTPRCAP, RNF126, RPLP2, S1PR5, SLC39A3, SMPD1, SMURF2, TEDC1, THUMPD1, TIMM29, UBE2S, UQCC4, YTHDF1, ZNF469, ZNF668, ZNF835

Column: mmc6.xlsx-TableS5-Unnamed_257
Caption: with increased granularity. We performed MEGENA on the transcriptomic data corresponding to each sex (**Tables S5**)  Table S5. Female ferrets: MEGENA network module composition, related to Figure 4
Genes (83): ADAMTS7, ADO, AP5Z1, ARV1, BEND6, BGLAP, BOP1, BRD1, CACTIN, CAPN15, CBFA2T3, CCR10, CILP2, CRACDL, DAZAP1, DFFB, DOT1L, DUS3L, DVL1, ERF, FAAP100, FAM222B, FAM43A, FBXL18, FKRP, FZD1, GID4, GPSM1, HGH1, IGFALS, IGSF9, KISS1R, LMNB2, LRFN3, LRFN4, MAP4K1, MARCHF9, MBD3, MEGF6, MIB2, MLLT1, MRI1, MYPOP, MYZAP, NAPRT, NSUN5, NUMBL, PELP1, PEX14, PHF2, PITPNM1, POGK, POLRMT, PROP1, PRR7, REXO1, RNF166, SCRIB, SDHAF1, SFXN1, SH2B1, SH3BP1, SHARPIN, SKI, SLC35B1, SLC45A3, SNAPC4, SRM, STX16, TAF4, TIPRL, TOX2, TREX2, TRIM26, TRIM27, TRMU, TYSND1, ZDHHC8, ZFP3, ZNF219, ZNF322, ZNF444, ZNF689

Column: mmc6.xlsx-TableS5-Unnamed_258
Caption: with increased granularity. We performed MEGENA on the transcriptomic data corresponding to each sex (**Tables S5**)  Table S5. Female ferrets: MEGENA network module composition, related to Figure 4
Genes (66): ABHD16B, AKT1S1, ALKBH1, ANKRD16, AP5B1, APC2, BEST1, BICDL2, BLOC1S4, BTBD18, C19orf25, C1orf174, CALHM2, CEP131, CFAP410, CIMAP1B, CLDN5, CTU1, DMWD, EGLN2, ENOX1, EXOSC4, FAHD1, FIZ1, HSPBP1, INPP5E, IRAK1, JUND, LMNA, LRRC61, MEF2D, MRGBP, MRPL53, MRPS30, NFIC, OPLAH, PCSK4, PPDPF, PPP1R3E, PPP2R5B, PURA, REPIN1, REX1BD, RUSC1, S1PR4, SAC3D1, SFRP5, SIVA1, SLC25A22, SLC2A4RG, SLX9, SNAPC2, SNRPA, SPPL2B, SRSF8, TDRP, TNFSF9, UBALD1, VASN, YPEL3, ZBTB45, ZNF316, ZNF319, ZNF703, ZNF865, ZNHIT2

Column: mmc6.xlsx-TableS5-Unnamed_259
Caption: with increased granularity. We performed MEGENA on the transcriptomic data corresponding to each sex (**Tables S5**)  Table S5. Female ferrets: MEGENA network module composition, related to Figure 4
Genes (13): AKAP17A, ARHGAP45, CBX7, CCDC184, CDC42BPG, FUT7, RAB2B, RRP1, SEMA4D, SRARP, STAM, TMED5, ZNF207

Column: mmc6.xlsx-TableS5-Unnamed_260
Caption: with increased granularity. We performed MEGENA on the transcriptomic data corresponding to each sex (**Tables S5**)  Table S5. Female ferrets: MEGENA network module composition, related to Figure 4
Genes (13): DPM3, FAM53A, GEMIN8, GLI4, GMDS, IFI27L2, MAMDC4, MESD, MRPL24, MRPS34, NDUFS7, NEURL2, ZNF784

Column: mmc6.xlsx-TableS5-Unnamed_261
Caption: with increased granularity. We performed MEGENA on the transcriptomic data corresponding to each sex (**Tables S5**)  Table S5. Female ferrets: MEGENA network module composition, related to Figure 4
Genes (51): AKT1, ARF1, ARHGAP4, ARID3B, ARRDC1, BICRA, CCDC102A, COPZ1, CRELD2, CRTC2, FBXL15, FBXL19, FITM1, FZR1, KDM4B, LRFN1, LRP11, LSP1, MAN1B1, MAPK8IP1, MARK4, MED16, MRTFA, MXD4, NCOR2, NLK, NPEPL1, NPTXR, OCIAD1, P2RY8, PANX2, PHF6, PIP5K1C, PLEC, PNPLA2, PRR14, RCSD1, SDF2L1, SIPA1, SNTB1, SREBF1, SREBF2, SSH3, STARD6, TMC6, TMC8, TUBGCP2, XRCC3, ZFPM1, ZNF189, ZNF23

Column: mmc6.xlsx-TableS5-Unnamed_263
Caption: with increased granularity. We performed MEGENA on the transcriptomic data corresponding to each sex (**Tables S5**)  Table S5. Female ferrets: MEGENA network module composition, related to Figure 4
Genes (13): AURKAIP1, BLZF1, DUSP19, MECP2, MPG, PTMS, RBM42, SELENOI, SLC4A1AP, TOR1AIP2, UBL4A, UBXN8, VPS51

Column: mmc6.xlsx-TableS5-Unnamed_264
Caption: with increased granularity. We performed MEGENA on the transcriptomic data corresponding to each sex (**Tables S5**)  Table S5. Female ferrets: MEGENA network module composition, related to Figure 4
Genes (18): ACAP1, AKAP8L, ANTKMT, CIRBP, ENDOV, GCLC, HSD11B1L, IL18BP, INTS4, KLHL17, KMT5C, MRPL38, PRRT1, RABEP2, RCOR3, REXO4, SAV1, TRMT1

Column: mmc6.xlsx-TableS5-Unnamed_265
Caption: with increased granularity. We performed MEGENA on the transcriptomic data corresponding to each sex (**Tables S5**)  Table S5. Female ferrets: MEGENA network module composition, related to Figure 4
Genes (37): ADCK5, BICD2, C8orf33, CCDC92, CD320, CELA1, CSTF2T, DDX51, DYNC1LI1, FBXL6, GTPBP3, GTPBP6, HNRNPA0, KRTCAP3, LRRC45, LTBP3, NFKBIL1, NOB1, PUS1, SAFB2, SLC33A2, SLC35E1, SMAD6, SNRNP70, STAG3, SURF6, TBC1D10C, TMED1, TMED9, TMEM192, TRIM11, VAMP3, WDR48, WDR74, ZBTB17, ZNF653, ZNF71

Column: mmc6.xlsx-TableS5-Unnamed_266
Caption: with increased granularity. We performed MEGENA on the transcriptomic data corresponding to each sex (**Tables S5**)  Table S5. Female ferrets: MEGENA network module composition, related to Figure 4
Genes (67): ALX3, ARF6, ATN1, BLOC1S2, BRF1, CAMTA2, CCDC174, CCDC61, CD70, CDC42, CEP170B, CPSF1, CYB561, E4F1, EHMT1, EP400, EXD3, EXOC3L1, FBRSL1, FBXO4, FBXW9, FOXK1, G3BP2, GAB3, GIGYF1, GPBP1, KANK3, KCNS1, KTN1, LSM14B, MED25, MEGF8, MLEC, MRPL4, MTA1, MYO1G, NELFA, NUDCD3, PCNT, PDCD6, PIEZO1, PIGQ, PKD1, POFUT2, PPP1R13L, PPP2CA, RABL6, RAPGEF1, SAR1A, SBF1, SCAP, SH2D2A, SIRT3, SLC4A2, SNW1, SPNS1, SRSF4, TAF1C, TELO2, TMEM102, TONSL, TRIM41, TRIM46, TTC34, TUBGCP6, WIZ, ZFYVE21

Column: mmc6.xlsx-TableS5-Unnamed_267
Caption: with increased granularity. We performed MEGENA on the transcriptomic data corresponding to each sex (**Tables S5**)  Table S5. Female ferrets: MEGENA network module composition, related to Figure 4
Genes (22): ARMC5, ASB13, CAVIN3, CFAP73, CROCC, DYRK1B, FUZ, INPP1, LZTS2, MAPK7, METTL25B, NOXA1, NPDC1, NYX, PCED1A, PYCR3, SSBP4, TMEM134, UCKL1, WDR18, ZNF250, ZNF358

Column: mmc6.xlsx-TableS5-Unnamed_268
Caption: with increased granularity. We performed MEGENA on the transcriptomic data corresponding to each sex (**Tables S5**)  Table S5. Female ferrets: MEGENA network module composition, related to Figure 4
Genes (46): ARL8B, ATXN7L2, B3GALT4, BAHD1, CAMSAP1, CD99L2, CHPF, CHST7, CNTROB, COLEC11, DAXX, DBP, DHX33, EME2, EVL, FAM53B, FASN, FPGS, INCA1, LAT, MIER2, MYG1, NACC1, NAT14, NKPD1, PAK4, PAQR6, PEX10, PIGC, PRR12, QTGAL, RRP7A, SOX8, SRR, STMN3, SYNGR3, TEPSIN, TIMM22, TLE5, TTLL12, TTYH1, URGCP, ZBTB4, ZCCHC14, ZHX3, ZNF786

Column: mmc6.xlsx-TableS5-Unnamed_269
Caption: with increased granularity. We performed MEGENA on the transcriptomic data corresponding to each sex (**Tables S5**)  Table S5. Female ferrets: MEGENA network module composition, related to Figure 4
Genes (35): AHDC1, ANKRD13D, BCAS4, BEGAIN, C2orf68, CBX2, CHLSN, CSKMT, CXXC5, DCAF15, E2F6, EGR3, ENTREP3, F8, GALK1, GFER, GRAMD4, KDM8, KLC3, LHPP, MED22, MON1A, MRPL12, NR2F6, PBXIP1, PLD4, PTP4A3, SCAMP4, SLC25A25, SLCO4A1, SNRPB, TCF3, TMEM132A, TP73, UNG

Column: mmc6.xlsx-TableS5-Unnamed_270
Caption: with increased granularity. We performed MEGENA on the transcriptomic data corresponding to each sex (**Tables S5**)  Table S5. Female ferrets: MEGENA network module composition, related to Figure 4
Genes (14): ATG4B, BRAT1, BRD3, CDT1, CHID1, DAP3, GPAA1, N4BP3, PEX6, PMF1, PPP1R37, RAB13, RIC8A, TRABD

Column: mmc6.xlsx-TableS5-Unnamed_271
Caption: with increased granularity. We performed MEGENA on the transcriptomic data corresponding to each sex (**Tables S5**)  Table S5. Female ferrets: MEGENA network module composition, related to Figure 4
Genes (12): ASPSCR1, BAMBI, BORCS6, BRD10, BTBD6, CLPP, MAP1S, MRPS26, PFKL, RNPEPL1, SUV39H2, THAP11

Column: mmc6.xlsx-TableS5-Unnamed_272
Caption: with increased granularity. We performed MEGENA on the transcriptomic data corresponding to each sex (**Tables S5**)  Table S5. Female ferrets: MEGENA network module composition, related to Figure 4
Genes (15): ABHD18, ACSM3, CCDC66, FASTKD1, GCC1, LUC7L3, NUDT12, PRPF39, PTBP2, TBC1D20, THAP6, TIA1, USP16, ZNF566, ZUP1

Column: mmc6.xlsx-TableS5-Unnamed_273
Caption: with increased granularity. We performed MEGENA on the transcriptomic data corresponding to each sex (**Tables S5**)  Table S5. Female ferrets: MEGENA network module composition, related to Figure 4
Genes (19): CCP110, CHEK1, CSPP1, FNBP4, GEN1, GGNBP2, KBTBD2, KCTD5, LACTB2, MOGS, ODR4, PNISR, POLI, PROSER1, PRPF38B, SAP30BP, SREK1, TIAL1, ZC3H7A

Column: mmc6.xlsx-TableS5-Unnamed_274
Caption: with increased granularity. We performed MEGENA on the transcriptomic data corresponding to each sex (**Tables S5**)  Table S5. Female ferrets: MEGENA network module composition, related to Figure 4
Genes (28): BROX, CAPRIN1, DBF4, DECR1, DNAJB14, EBAG9, ELMOD2, FUBP3, GOLT1B, INSIG2, KATNBL1, MRPS35, MTDH, PPP4R3A, PPP6C, RAB11FIP2, RFC4, RHOF, RWDD4, SASH3, SENP6, SGPP1, SPPL2A, TMEM168, TMEM209, TMEM69, UBE2J1, UBL3

Column: mmc6.xlsx-TableS5-Unnamed_275
Caption: with increased granularity. We performed MEGENA on the transcriptomic data corresponding to each sex (**Tables S5**)  Table S5. Female ferrets: MEGENA network module composition, related to Figure 4
Genes (18): ABHD13, ABRAXAS1, AXIN1, CLPTM1L, HAUS2, JKAMP, METTL15, PIAS4, PKN1, PRKCSH, PRPF6, SART1, SLC38A9, SLC9D1, TMEM144, TMEM186, UBLCP1, ZRANB2

Column: mmc6.xlsx-TableS5-Unnamed_276
Caption: with increased granularity. We performed MEGENA on the transcriptomic data corresponding to each sex (**Tables S5**)  Table S5. Female ferrets: MEGENA network module composition, related to Figure 4
Genes (123): ABCA6, ABCG1, ADAT1, ADGRG6, ADSS1, AHRR, ANGPTL6, ANKRD13B, ANXA9, APOF, ATF3, BAG4, BCL2L13, BRCC3, BST2, CACNA1H, CASP10, CCL8, CHRNB1, CNNM4, COG4, CSF1, CTRL, DSN1, EBF4, EIF2B1, ENPP5, ESR1, ESRP1, EXT1, FAP, FAS, FCRL2, FDFT1, FKBP1B, FMO5, GATAD2A, GATM, GNA13, GPATCH11, GPR68, HELZ2, HERC6, HSH2D, HYCC2, IFIT2, IFIT3, IGSF11, IL23A, INPP5J, INSR, IQGAP2, IRF1, IRF9, KIAA1143, KLHL32, LDLRAD4, LIF, LY6E, MALSU1, MCL1, METTL1, MRPL49, MX1, MX2, NFKBIA, NUDT1, NUP205, OAS2, OAS3, OASL, P2RY11, PANX1, PARP14, PARP9, PDGFRB, PIP4K2C, PML, RAB3GAP1, RAB8A, RBBP6, RCN2, RIGI, RIPK2, RNF114, RNF213, RSAD2, RTP3, RTP4, SAMD9L, SLC12A7, SLC25A35, SLC43A3, SPG11, SPRY1, ST7L, STAT2, STMN1, STRIP1, TAGLN, TAP1, TGDS, TIRAP, TMEM229B, TRAFD1, TRANK1, TRIM21, TRIM25, TRIM5, TSC22D2, TSC22D3, TTC17, TVP23A, UBE2Z, VWCE, WNK1, YWHAQ, ZBP1, ZBTB47, ZNF174, ZNF582, ZNF618, ZNFX1

Column: mmc6.xlsx-TableS5-Unnamed_277
Caption: with increased granularity. We performed MEGENA on the transcriptomic data corresponding to each sex (**Tables S5**)  Table S5. Female ferrets: MEGENA network module composition, related to Figure 4
Genes (30): APOL5, BAG3, BAK1, CAPG, CNPY3, DHX58, EPSTI1, FUCA2, GABARAP, GLTP, IFI27, KCNA2, KYAT3, LGALS3BP, NLRC5, NR3C1, NTAN1, PARM1, PSME3IP1, RAB29, RBCK1, RBSN, RIPOR3, SAMHD1, SECTM1, TLE3, TLR2, TMEM204, WARS1, ZNRF3

Column: mmc6.xlsx-TableS5-Unnamed_278
Caption: with increased granularity. We performed MEGENA on the transcriptomic data corresponding to each sex (**Tables S5**)  Table S5. Female ferrets: MEGENA network module composition, related to Figure 4
Genes (22): ANKRD22, ANPEP, AXL, BHLHE40, DDB2, DDX60, ETV7, FOXP3, FUT4, GPR33, HDAC3, IL33R, LMTK1, MAMLD1, NEDD4, OLFML3, RASL11A, RPS6KA5, SLC25A48, SPAG1, TMEM71, TMPRSS2

Column: mmc6.xlsx-TableS5-Unnamed_279
Caption: with increased granularity. We performed MEGENA on the transcriptomic data corresponding to each sex (**Tables S5**)  Table S5. Female ferrets: MEGENA network module composition, related to Figure 4
Genes (84): AP3S2, ARL11, ASNS, ATAD1, CASTOR1, CASZ1, CCDC40, CGAS, CMPK2, CMYA5, DCBLD2, DPEP1, DTNBP1, DTX3L, DUSP5, DYM, DYNLT1, EIF2AK2, ESYT3, FAM184A, FCHSD2, GANC, GPBP1L1, HERC5, HEXD, IDO1, IFI44, IFI44L, IFIH1, IFIT5, IRF2, IST1, JAKMIP1, KCNJ11, LARGE1, LY6G5C, MAGED1, MOV10, MPPE1, MS4A7, MXD3, NMI, OAS1, OLR1, PARP12, PGBD2, PIK3AP1, PKD1L3, POLA2, PRPF3, RET, RGS11, SERINC5, SH3GLB2, SHFL, SLC22A7, SNX11, SP100, ST8SIA6, STAT1, STAT5A, STEEP1, STOML1, SUN1, SYNJ2BP, TBC1D16, TDRD7, TMED8, TNFAIP6, TNIP3, TRIM44, TSPAN2, TTC38, TTC9C, VMA22, VWA5B2, WDR45B, XRCC6, YAF2, ZCCHC2, ZNF512B, ZNF597, ZNF615, ZNRF1

Column: mmc6.xlsx-TableS5-Unnamed_280
Caption: with increased granularity. We performed MEGENA on the transcriptomic data corresponding to each sex (**Tables S5**)  Table S5. Female ferrets: MEGENA network module composition, related to Figure 4
Genes (48): ACAP3, ARHGAP26, ARID5A, C4orf36, CCND3, CCNY, CFLAR, CILK1, CYTH4, DTX4, ECPAS, FMNL2, FYB1, GNB4, GPD2, HNRNPF, HSF4, IL13RA1, IL22RA1, IRF2BP2, IRF5, LIN7A, MUC1, MYD88, N4BP1, NISCH, NUDT9, OSBP2, PCNX1, PEX11A, PGM1, PORCN, RAB7A, RASGEF1A, SELL, SETD6, SIDT2, SLC10A6, SLC37A1, SLC71A1, SRGAP2, STAT3, SUOX, TBC1D1, TNFSF15, TREX1, TRIB1, WDFY1

Column: mmc6.xlsx-TableS5-Unnamed_281
Caption: with increased granularity. We performed MEGENA on the transcriptomic data corresponding to each sex (**Tables S5**)  Table S5. Female ferrets: MEGENA network module composition, related to Figure 4
Genes (28): ADCYAP1R1, ASCC3, ATP10A, CAMK2G, CAMSAP3, CCDC134, CHST1, CLCC1, CTSO, DDX24, ERAP1, ERAP2, GALK2, HSPH1, IGSF3, ISG20, KPNA4, LTA4H, NOTCH3, NUP153, PSEN2, SMC2, TDRD3, TOR1B, USP25, VAV3, VPS54, ZNF774

Column: mmc6.xlsx-TableS5-Unnamed_282
Caption: with increased granularity. We performed MEGENA on the transcriptomic data corresponding to each sex (**Tables S5**)  Table S5. Female ferrets: MEGENA network module composition, related to Figure 4
Genes (153): ABCD1, ACSF2, ADD3, ALOX12, ANKS1A, AP3B1, ASAP2, ASH2L, ATP13A1, B3GNT4, BAHCC1, BATF3, BBS7, BCAP31, BIRC3, BKGD, BMAL2, BOK, BUD13, CALCOCO2, CCDC24, CCR8, CD14, CD81, CDA, CDHR3, CDK8, CHAD, CHSY1, CLINT1, COPG2, COX6A2, CSPG5, CSRNP1, CTBS, CTSB, CYB5R1, DHDH, DHX40, DLGAP4, DNAJB12, EEF1AKMT1, EFCAB5, EFNB2, EHD4, ELAC1, ELMO2, EPHB6, ETV6, FAIM, FBH1, FKBP15, FLOT1, GADD45B, GLYR1, GMNN, GOLGA7B, GRIPAP1, GSDMD, HACL1, HAT1, HELLS, HELQ, HIP1, IER3, IKZF4, IL27, IL2RA, ITGB3BP, KCMF1, KCTD13, KEAP1, KIF5C, KLF15, KLF3, KLHL25, LAMB3, LAMP1, LPXN, LRRC42, LRRC59, LTC4S, MACIR, MAEA, MLC1, MSN, MTHFR, NAPA, NCSTN, NDEL1, NPRL3, NR2C1, OCIAD2, PIM1, PLAGL2, PLOD3, POGLUT2, PPM1B, PRIM2, PTK2B, RASSF2, RAVER1, RBM22, RELA, RERE, RGS3, RHOD, SAMD15, SCARB2, SELPLG, SERINC3, SH2D3C, SLC15A3, SLC25A37, SLC35F6, SMPD3, SNAP29, SPEF1, SPESP1, SQSTM1, STARD13, STRIP2, STX17, TAPBP, TAPBPL, TASL, TCP11L2, TECR, TMBIM1, TMBIM6, TMEM140, TMEM185B, TMEM268, TNFRSF14, TNIP1, TOP1, TOR3A, TOX4, TRPM5, TTC21B, USP35, USP4, USP47, VAC14, VASH2, VPS26C, WBP1L, WDR53, XYLB, ZFP36, ZNF182, ZNF300, ZNF354A

Column: mmc6.xlsx-TableS5-Unnamed_283
Caption: with increased granularity. We performed MEGENA on the transcriptomic data corresponding to each sex (**Tables S5**)  Table S5. Female ferrets: MEGENA network module composition, related to Figure 4
Genes (52): ACSS3, ARRDC3, ATXN7, B4GALT3, BAZ1A, BCL9, BIN1, C21orf91, C9orf72, CAMKMT, CCNE2, CDK5, CELF2, CEP170, CHD1, DEPP1, DNAJC17, ENTPD4, ETV2, GALT, GIT1, IFT52, ITPRID2, JAK2, KALRN, LCT, LGALS8, MRPS5, OSBPL9, PARP8, PDE4B, PIK3CA, PLSCR5, PTCH2, RAB21, RIPK1, RPUSD3, SAT1, SMUG1, SNX21, SUFU, TAB3, TENT4B, TET2, TMEM150C, TMEM97, TRIM3, VPS13A, WDR44, WIPF1, XPO1, YWHAZ

Column: mmc6.xlsx-TableS5-Unnamed_284
Caption: with increased granularity. We performed MEGENA on the transcriptomic data corresponding to each sex (**Tables S5**)  Table S5. Female ferrets: MEGENA network module composition, related to Figure 4
Genes (23): ACOX2, ARL14, CDKN2AIP, DESI2, DHCR7, EDAR, ING2, ISLR, MAGI3, MAP3K8, NTPCR, OVGP1, P2RY14, PAIP1, PHF11, PHTF1, PRKRIP1, RNF20, S100A16, TAGAP, TRIM38, TTC31, TYW2

Column: mmc6.xlsx-TableS5-Unnamed_285
Caption: with increased granularity. We performed MEGENA on the transcriptomic data corresponding to each sex (**Tables S5**)  Table S5. Female ferrets: MEGENA network module composition, related to Figure 4
Genes (13): BLOC1S5, CNOT8, EGFL6, FAM3B, GTF2B, KCP, MGAT2, SLC25A23, TCTN3, THAP1, TTC39C, TXNL4B, ZFHX2

Column: mmc6.xlsx-TableS5-Unnamed_286
Caption: with increased granularity. We performed MEGENA on the transcriptomic data corresponding to each sex (**Tables S5**)  Table S5. Female ferrets: MEGENA network module composition, related to Figure 4
Genes (59): ACOX3, ANKRD13A, ARHGAP15, B3GNT2, BRME1, C2CD5, CAPN10, CASP7, CC2D1A, CCDC186, CD47, CLEC1A, CLEC2D, DNAJC13, DRC4, DUSP7, FAM3A, FBXO34, FKBP9, FMR1, HIPK3, KIF5B, KLRF2, KYNU, LONRF1, MARCHF5, MORC3, NCBP1, PAK1, PEX11B, PLEKHF2, PNPT1, PTBP3, RBM43, RBMX, RDH5, RHOT2, RIMOC1, RNF139, RPS6KB2, SACK1G, SASS6, SENP8, SPATA31F1, STX12, TBC1D25, TBK1, TENT2, TMC5, TMEM161A, TMEM39B, TTLL1, UBE2A, UBE2G1, UBE4B, UGCG, VTA1, WDR6, ZNF140

Column: mmc6.xlsx-TableS5-Unnamed_287
Caption: with increased granularity. We performed MEGENA on the transcriptomic data corresponding to each sex (**Tables S5**)  Table S5. Female ferrets: MEGENA network module composition, related to Figure 4
Genes (19): ARCN1, CLDND1, CLEC7A, CLIP1, COPS6, DPP9, EPB41L2, GNA14, IQCE, ITGA10, MRPS18B, PDE2A, POPDC2, RBM11, SGSM3, TENT4A, TFF1, TXNIP, VAPA

Column: mmc6.xlsx-TableS5-Unnamed_288
Caption: with increased granularity. We performed MEGENA on the transcriptomic data corresponding to each sex (**Tables S5**)  Table S5. Female ferrets: MEGENA network module composition, related to Figure 4
Genes (13): ABCG2, ABHD8, AKAP7, BTC, CD164, ENPP4, LMBR1L, RAD50, SLC26A2, SNX6, STARD7, XRCC1, ZFAND4

Column: mmc6.xlsx-TableS5-Unnamed_289
Caption: with increased granularity. We performed MEGENA on the transcriptomic data corresponding to each sex (**Tables S5**)  Table S5. Female ferrets: MEGENA network module composition, related to Figure 4
Genes (22): AGPAT3, CDK17, EDARADD, ELP6, EPC2, FLI1, HHEX, LSM14A, MAN1A1, MIER1, PDE1B, PELI1, PEX5, PPP2R2A, PPP2R5D, RNF115, RNF138, SLC38A2, SRSF10, TTC33, USP15, VPS11

Column: mmc6.xlsx-TableS5-Unnamed_290
Caption: with increased granularity. We performed MEGENA on the transcriptomic data corresponding to each sex (**Tables S5**)  Table S5. Female ferrets: MEGENA network module composition, related to Figure 4
Genes (10): ADAM19, AP3M2, ATP6V0E2, CCDC77, COQ2, ITGA5, OSTF1, PARP15, SCLT1, TRIM22

Column: mmc6.xlsx-TableS5-Unnamed_291
Caption: with increased granularity. We performed MEGENA on the transcriptomic data corresponding to each sex (**Tables S5**)  Table S5. Female ferrets: MEGENA network module composition, related to Figure 4
Genes (12): FKBP2, IBTK, KANSL1L, LRIF1, MRPL10, NEK7, ORC4, RNF168, SCAF11, SKIL, UBR1, VPS13C

Column: mmc6.xlsx-TableS5-Unnamed_292
Caption: with increased granularity. We performed MEGENA on the transcriptomic data corresponding to each sex (**Tables S5**)  Table S5. Female ferrets: MEGENA network module composition, related to Figure 4
Genes (57): ADIPOR2, ALDH1A1, ALPK1, ANO8, AOAH, ARSB, B4GALT6, BATF2, BCL2L14, CACNB1, CASP12, CELSR2, COMMD7, CXCL10, CXCL11, CXCL9, CYSLTR1, DOCK7, EIF2B4, EPB41L3, GORASP2, GPR31, HSD17B4, IL17REL, KIF1A, L1CAM, LAP3, LDLRAP1, LY86, MAP2K6, ME1, MFSD11, MIDEAS, MSR1, OPTN, OR51E2, P2RY6, PCDHGA7, PDCD1LG2, PIGT, PLCB3, PPA1, PPFIA3, PTPRB, RIC3, RUFY3, SDHC, SLC25A27, SOAT1, SPART, STING1, TACC2, TARS3, TFEC, TMEM273, TXN2, VWA5A

Column: mmc6.xlsx-TableS5-Unnamed_293
Caption: with increased granularity. We performed MEGENA on the transcriptomic data corresponding to each sex (**Tables S5**)  Table S5. Female ferrets: MEGENA network module composition, related to Figure 4
Genes (23): ABCC6, APBB1, C11orf52, CD86, CNTLN, FLVCR2, GDA, HEATR5A, IL10, MAP2, MTMR2, NBN, NCR2, NPR2, OSBPL11, PACSIN3, RBBP8, RGS1, TBC1D12, TMEM141, TMEM38A, TTC29, WIPF3

Column: mmc6.xlsx-TableS5-Unnamed_294
Caption: with increased granularity. We performed MEGENA on the transcriptomic data corresponding to each sex (**Tables S5**)  Table S5. Female ferrets: MEGENA network module composition, related to Figure 4
Genes (10): AGPAT4, CPTP, DUSP6, GALNT3, NLRP3, PDGFB, POLR1G, TMEM150B, UEVLD, USP51

Column: mmc6.xlsx-TableS5-Unnamed_295
Caption: with increased granularity. We performed MEGENA on the transcriptomic data corresponding to each sex (**Tables S5**)  Table S5. Female ferrets: MEGENA network module composition, related to Figure 4
Genes (11): CALR, CIAO2B, COMMD9, CSNK2A2, EFCAB8, GAL3ST4, HSP90B1, HSPA5, MYO16, PDIA3, RNF41

Column: mmc6.xlsx-TableS5-Unnamed_296
Caption: with increased granularity. We performed MEGENA on the transcriptomic data corresponding to each sex (**Tables S5**)  Table S5. Female ferrets: MEGENA network module composition, related to Figure 4
Genes (16): AGK, CKS1B, CYBB, DRAM1, DUSP3, GBP6, GSDME, HMOX1, KLC1, POLR3G, RHBDD1, RIN2, SHMT1, TDRD15, TEP1, TFG

Column: mmc6.xlsx-TableS5-Unnamed_297
Caption: with increased granularity. We performed MEGENA on the transcriptomic data corresponding to each sex (**Tables S5**)  Table S5. Female ferrets: MEGENA network module composition, related to Figure 4
Genes (10): CCR2, CCR5, DAGLA, LRG1, NIBAN1, PRKACA, SLC2A9, TXNDC11, VCAN, XPNPEP2
